Paper: PMC10786927
Gene lists read by software from the paper's tables and supplementary files (Rummagene). Names were converted to human gene symbols, whatever the organism studied; row order is not kept.

Column: 42003_2024_5772_MOESM3_ESM.xlsx-Myeloid_cells-Unnamed_7
Caption: identified: T cells (CD3D, CD3E), nature killer T-like (NKT) cells (GNLY, FGFBP2), myeloid cells (CD**1**)  Supplementary Data 1
Genes (990): THBS1 AURKB PRMT1 SGK1 DEK HNRNPAB CCL3L1 GPNMB DDIT3 HIF1A CENPE CLEC4C HBB ANP32B MZT2A CKAP2 HES1 CCT6A PROC FLNB ATP6V1F CCDC167 E2F1 GBP4 AQP9 REPIN1 MFSD12 SMPD3 NFKBIA CCND1 SYAP1 VAT1 HSPA8 VDAC3 DDX39A SLC2A3 CENPH NR4A1 MAP3K8 TXN MCM5 TCL1A FUT7 GINS2 NME4 CLEC11A LYZ TCF4 NDRG2 HILPDA GLO1 TSC22D1 RPS18 MME AKR1B1 S100B GDF15 HLA-DQA1 CLNK DDIT4 CDC42EP2 SLC25A5 GGCT OLFML3 COQ7 HS3ST1 CTSH ETV3 MARCKS HNRNPA1 GLMP HSPB1 CENPM IFIT2 LRRC26 TAP1 ACAP1 ZNF366 SERPINB9 F13A1 EIF5A ANKH GYPC GBP2 LIG1 HLA-DRB5 VASH2 YBX1 BCL2A1 LAMP5 MDH1 ARL6IP1 CRYM SNRNP25 SLAMF7 PRC1 ARL5A PCLAF RASGRP3 RPL3 CKS1B ANKRD36B SMPDL3A TCOF1 GGH KLF2 TMEM106C IFI44L SRM GCSAM TPX2 CD72 ABCA1 EPB41L2 CTSZ MXD1 CLN8 RPS3 MKI67 CTSA FADS1 ARHGEF40 ADAM28 KRT5 HLA-DMA CENPW CCL17 G0S2 PLCD1 TSPAN33 CKAP5 HSD17B14 SKA2 HSP90AB1 APOBEC3A BTG2 IER3 AKR1C3 ID2 ATF5 SCCPDH HCAR2 OAS1 PRR11 CHAF1A MCM2 SCN9A PLIN2 CD151 CITED2 TAGAP S100A9 CLSPN LDLR CCNB2 RAB42 ATOX1 LRG1 PTTG1 TMEM37 EIF4E CCR7 CD163 EREG DNAJC9 ADA H4C3 FDX1 FAM20C DERL3 CDK1 NOP56 CALM3 CTSD CDK5R1 HMGA1 C2 PRMT9 HELLS EPHB1 CHI3L1 ENG PDLIM7 TMIGD2 B3GNT2 FCGR2B CCDC186 FABP4 IL2RA RASD1 EPHA2 MARCO SRSF7 S100A8 DUT SLC2A1 H2AZ2 SQOR POLR1F BIRC5 IFIT1 NOP58 CYP27A1 DTYMK S100P NRP1 ADAM9 SNRPN BIRC3 CRYAB PLAU LAP3 HCAR3 CD83 ABCG1 ERN1 SCT IFRD1 H2AX NPL ELANE PPM1G ODC1 HSPA1A MT2A TAGLN2 DUSP5 MS4A3 FNDC3B TUBA1A LAMP1 SNX22 SHCBP1 ALDH2 CDA NHP2 RND3 CREG1 ZFAND2A ECM1 IL3RA MT1E TACC3 TNF ANXA1 CEP55 PPP1R14B HERC5 INSIG1 SIGLEC1 VIPR2 WDFY4 CCL4L2 SIRAL2 PMEPA1 UBE2S CARHSP1 IRF8 OFD1 IL4I1 PTGS2 IL2RG FOLR3 MERTK HYOU1 FGG DBI CD79B CDT1 PPIA RGCC RNASE1 ARL2 GLRX5 NCAPD2 RETN PA2G4 PDIA3 INSR YWHAH NRP2 PROK2 GADD45B IL1RN MAFB CMTM2 P2RX1 BUB1 ENPP1 CX3CR1 C1orf54 PKD2L1 PITHD1 SCPEP1 IL10 HMOX1 CPM MS4A6A TESC ETS1 HSPE1 PRDM1 ARL4A SPP1 PPARG S100A4 SLC40A1 CHML MAD2L1 SLC25A37 CCDC50 GIMAP7 ORC6 VMO1 BLNK SLBP LST1 CLEC5A RNASE3 LILRA5 GTSE1 DCTPP1 PTPN7 TREM1 LPL NAAA ATF3 SNX3 OPN3 MACC1 STAT1 TPM1 VIM UPP1 ALCAM IGSF6 TLR10 CD300E HMGB3 SEMA7A CLEC4E STAB1 DOK2 PPA1 CXCR3 RAN ATP1B1 ACTG1 A2M PTCRA PLD4 ENPP2 DNAAF1 CD24 CLEC10A MS4A4A PLEK CXCL5 RAB20 RMDN3 FABP5 HLA-DRA BAG3 BLVRB FAM20A CD1C DBN1 MPO ICAM1 RAB13 RPS2 C12orf57 ZFAT CH25H SDF2L1 LILRA4 SLC1A3 GPM6B NR4A2 PDIA6 MT1F CAPG CADM1 WDR76 MT1X RGS1 FEN1 MGST3 ENO1 HSP90B1 RNF144B GBP5 LRRCC1 PIM3 TUBA4A NUCKS1 ANKRD22 IL1B HLA-DQB1 PFKFB3 SNRPB DUSP6 EMP3 JUN CCL3 LHFPL2 H1-10 HEXA BEX1 CD74 FTH1 ANP32E TSPAN4 EGR1 LGALS2 GMNN CD68 PDE4DIP NPC2 MCOLN2 CCL2 CD59 PHEX IER5L SRP9 TACSTD2 RNASE6 NUF2 SDC2 HSPA6 SLC16A3 PHACTR1 SMIM5 IFITM1 KRT18 SLC38A6 PTGER4 NCEH1 MCM7 FBP1 ISG20 MCM6 MZB1 LILRB2 PACSIN1 LGALS3BP LIPA HEXB CNIH4 MMP19 SERPINB2 GNG7 ELL2 ITM2C MGST1 SLC38A1 HS3ST2 PTMS ACP2 TCF7L2 NCF1 IGSF21 CTSB LILRB5 WARS1 GRN ACSL3 RRM1 PLTP SNX24 RPS17 TMEM176A NASP P4HB ZNF331 MRC1 CAVIN2 LAIR1 MRPL3 FCGR1A CYFIP1 DUSP4 ANKRD28 TYMS ADAM8 BHLHE41 CXCL2 IFIT3 DLGAP5 VAMP5 CCL5 ABHD5 S100A12 SLC7A8 CALR CLEC9A ILF2 NR4A3 HLA-DQA2 MAP1A C1orf21 CDC20 LDHB CPNE3 TCN2 CDKN1C EPSTI1 VDAC1 UBB PLP2 LMNA PPIB CD63 TUBA1B C12orf75 LYPD2 HLA-DMB SCD CCL4 GBP1 TFRC FCGR3B APOL3 LDHA UCP2 TMEM14A LY6E GAS6 SOX4 ITGB7 MT1G HAMP TAGLN CKS2 BTLA LMNB1 PTMA RNASEH2B DNASE1L3 NENF VNN1 IFITM2 IDH2 B3GNT5 HPSE IFI27 FOLR2 CD40 MT1M HLA-DOA P2RY6 SOD2 QPCT EGR3 ZC3HAV1 S100A6 CLIC2 NUCLEOLIN CTSC SLC16A10 IER2 C1QBP IFITM3 CCL18 FUCA1 ABHD12 CFP RACGAP1 MMP9 HMGN2 ADORA3 JPT1 NFKB1 SMIM3 GCHFR CFD RPS10 TCEAL4 PLAUR ZFP36L2 TNFAIP3 IDH1 PHLDA2 MMP2 CXCL10 GPR34 TMEM176B UHRF1 AZU1 PCNA KLHDC8B IRF4 UGCG GPAT3 HLA-DRB1 RRM2 MX1 HIP1 GPR137B OLFML2B CENPU SLC7A5 IRF1 LTB HLA-DPA1 GAL3ST4 CDH1 SMC2 NEU1 CD52 TMEM107 SMC4 PLA2G7 TRAF1 YWHAE HMGB2 DCXR HERPUD1 FABP3 GAPDH TRAF4 CHMP1B RALA FCGRT MSR1 MPP1 TROAP TIMP1 TCHH NKG7 HBA2 KIF11 GPR183 POLE3 CKB MCEMP1 THBD OSM P2RY14 BLOC1S2 HLA-DPB1 SEL1L3 HSPA1B GADD45G SHD LY9 EZH2 LGMN CD84 PPBP BHLHE40 GK TREM2 RPLP0 DNAJB1 UBC CD36 SERPINF2 NLRP3 PMP22 AXL APOC1 CREM CEBPA CDKN2C ASB2 DAB2 SELENOP BRCA1 MGAT4A C1QC CHCHD6 RNASEH2C CLIC3 APOE ASAH1 CXXC5 TK1 MCM4 ZWINT ME1 HLA-DQB2 IDH3A CYCS CACYBP LSP1 DPP4 GSN FPR3 PMAIP1 CCL7 ZFAND5 VEGFA SLCO2B1 PRDX1 CCT2 ACSL1 RAB7B JUNB CTSL GCLM CCL20 BATF3 TCF19 TMPO HSPA5 IRF7 LIME1 CXCL1 LGALS3 CENPF MIF OLR1 CCL8 XCR1 MGLL NR1H3 PKIB COXFA4L2 DHFR RGS16 CXCR4 C3 KPNA2 VCAN SELL ACP5 PSAP PSME2 OTUD1 CD99 SLC7A11 APEX1 ADAM19 NME1 TSPAN13 RECK TNFAIP6 PSMA3 CDKN1A FFAR2 ATAD2 RAD51AP1 IDO1 FCGBP ANXA6 FCN1 PLK1 FCER1A DDX3Y IER5 RBP7 CMKLR1 BCL11A RARRES1 ANXA2 CP UBE2C OCIAD2 IFI6 RUBCN SPRED1 ALDH1A1 PTGDS NET1 TIMD4 C1QB CCT8 NOPCHAP1 AREG RSAD2 HES4 RBP4 PDIA4 BTG3 IGF1 CPVL CRIP1 TNFAIP2 AFF3 CHIT1 RPA3 AIM2 PHF19 LRPAP1 ISG15 HMMR ZNF703 FPR2 CXCR2 PEBP1 ZFP36L1 NUSAP1 PPIF BASP1 ETV5 CYP1B1 APP MANF CYB561A3 MAF YWHAQ EIF4A3 EZR CXCL8 ZNF891 SERPINF1 PAWR SMS RIPOR2 CIB2 FCGR3A FBXO27 RANBP1 CXCL3 MTSS1 TUBB HPRT1 IFI30 PDK4 HMGB1 C1QA TGM2 SIDT1 HSP90AA1 HBEGF NPM1 PAICS CD1E MYBL2 CXCL9 HTRA1 NRARP TNFRSF21 PPM1K EGR2 RCAN1 MAFF TNFSF14 PRDX2 LDLRAD4 CD14 CCNB1 CAMP CD81 CST3 H1-2 CR1 ARL4C BIN1 PLD3 CHST12 SPIB FNBP1 LILRB4 NUCB2 CD69 P2RY13 HSPH1 RPS26 FGA NFKBIZ EMP1 PLBD1 PLXNA4 FAM110A MS4A7 KCNMA1 SDC3 GM2A CXCL11 BCL7A ALOX5AP CDC42EP3 TOB1 TSPYL2 SIGLEC10 USP1 H1-3 FN1 PID1 RPS4Y1 TPM4 LTC4S SNRPD1 PKM GLIPR2 SPATS2L TALDO1 FTL VSIG4 SOCS3 HSPD1 SLC2A6 RPL22L1 HMGN1 TPM2 DEFB1 JCHAIN DRD4 IL1A ADM GUSB IL21R COBLL1 TPPP3 IL1R2 EIF1AY RNASE2 COXFA4L3 MARCKSL1 TNFSF10 STMN1 DUSP2 SNRPG PPDPF GLA LSM5 SQSTM1 USP53 BARD1 TGFBI EPHX1 NEK8 PHLDA1 PTPRS DNASE2 CST7 FILIP1L FLT3 FAM111B COL1A2 HLA-DOB PPM1N S100A10 CTSG TUBA1C RGS2 NUPR1 MCOLN1 H1-5 SERPING1 ABL2 CD9 ADAMDEC1 HBA1 GLUL SUSD1 LGALS1 GZMB LTA4H SLC20A1 CENPK KIF20B BCAP31 MFSD2A SLAMF8 LILRA1 TOP2A RHOB TUBB4B EGLN3 C5AR1 GPBAR1 PHB1 CXCL12 APOC2 PRTN3 CDKN3 ASPH TNFSF9 PPP1R14A LCNL1 ANPEP SIT1 PLAC8 CSTB OTOA MCM3 HPGDS SERBP1 B4GALT1 TMEM109 CD207 SOCS1 ASPM H2AZ1 DOCK4 SCIN SDS

Column: 42003_2024_5772_MOESM3_ESM.xlsx-T_cells-Unnamed_7
Caption: identified: T cells (CD3D, CD3E), nature killer T-like (NKT) cells (GNLY, FGFBP2), myeloid cells (CD**1**)  Supplementary Data 1
Genes (786): DAB2 TIMD4 GPR171 PSMB2 CENPX AREG FABP7 CD27 LIF NUCB2 PGAM1 ECI2 TFDP1 CLTA TSC22D1 CENPU PRKG1 FGL2 AFF3 GZMK KLF2 IER2 EZH2 CCL3L1 CD82 JPT1 LMNA FTH1 RGS2 MCM3 H2AC11 LEF1 XCL2 CYSLTR1 PRMT9 CACYBP HLA-DQB1 KIF11 RGPD2 PDZK1IP1 IFITM2 TUBB H2AZ2 FRMD4B RAN ID2 ANXA2 KIF20B IDH2 MAFF TRAF1 KLRF1 TPM4 ITGA1 SPINK2 IL7R TXNIP PAICS LDHB CAPG CRYAB YWHAH RPL39L DUSP4 LYAR STMN1 MCM10 TAGLN2 CENPK RORC CTLA4 SPON2 CDT1 TTC38 CCL20 APOLD1 OASL EEF1A1 DEPDC1B SGK1 TCF19 KLRG1 BARD1 KLRC1 PLP2 ACTN4 CD300A MCM2 GZMA FCGR3A MIF C12orf75 EIF4A3 TXK CENPW HMGB2 FGG NFKBIA TLE1 CD9 NEU1 NCAPD3 PBK CMC1 CRIP1 CARHSP1 PSMA4 CXCR4 CRTAM UBC NCR3 SET ID3 PHF19 TCP1 BUB1 NDC80 GSTO1 C1orf162 APOBEC3C EOMES S100A4 TNFSF4 CDK1 IFITM3 DUT TNFSF9 H2BC9 CCDC50 TIMP1 HSPD1 DCTPP1 TXNDC17 SNRPD1 FCER1G RTN4 LAIR2 SDF2L1 AURKA LIMS1 ZFHX3 NOSIP PPA1 GPR183 HSP90B1 CCL23 DCXR LTB HMOX1 ATAD2 ACTB S100B ANP32B LSM5 HBA2 SIT1 TENT5A OGFRL1 GLRX5 PMCH MX1 NCAM1 BTLA YEATS4 ZFP36 KIF2C AKR1C3 HDGF SUPT16H TUBB4B HSPA8 MCM5 ITGB1 ODC1 CCT6A LRR1 RRM1 MYADM IFI6 TNF HPGD AOAH SGO1 RANBP1 TOB1 UQCC2 UBB NUSAP1 CSF1 MLC1 RPS17 LSM4 DTYMK RILPL2 PDCD5 IFITM1 ARL6IP1 H4C5 LIG1 TNFSF14 MT2A GTSE1 CD200 CENPF DNAJB1 EGR1 RPA3 MKI67 IER5 CD69 SNRNP25 DNAJA1 MYOM2 TYROBP VCAM1 ZFP36L1 LMO4 TPX2 CTSW MT-ND1 NR4A2 FASLG EFHD2 HSPA1A ITGAM MT1X CENPN AURKB CD40LG TPI1 SCN1B LAT2 SOCS1 CD7 ARL4A MRPL51 SNRPF HMMR UBE2J1 JUN CLNK FOXM1 CITED2 SMCO4 TYMP FBXO5 ZWINT PPP1R14B LGALS3 WDR76 SNX10 KIF15 SH2D1B IL2RB HOPX ITM2A H1-4 FGFBP2 KLF4 DTL S1PR5 PTGER2 PIM2 FOXP3 CDKN2C TIGIT TMEM106C EIF5A RPLP0 NCAPD2 H2AC12 NMB ZC3H12A CCT5 GGCT LDHA H2AC16 HLA-DPA1 S100A6 YWHAE IFNG PCNA SSBP2 CHST2 PA2G4 GINS2 SLC25A5 TBC1D4 HELLS FAM43A KLRD1 SPATS2L ANP32E MCM6 MS4A6A HNRNPA2B1 PLK1 SSRP1 HSPB1 MGST1 CXCR3 VIM GBP1 SESN1 HMGA1 CALM3 UBE2C BHLHE41 BRCA2 CDC45 SGO2 CD160 ARID5B SPRY2 CCDC167 PRDX2 CHEK1 CCNB1 RTKN2 SRGAP3 KPNA2 ENO1 H1-10 PTMS SYNGR1 GBP5 LAYN SPC25 ZFP36L2 KIR2DL4 CD8B SMC1A ZNF331 SKA2 TNIP3 TUBB2A BAX CDKN2D ACTG1 SLC2A3 RFC4 NME2 KIF4A NUF2 IL6ST GADD45G MYL6 H1-3 GNLY MND1 H2AZ1 TNFRSF18 POU2F2 TGFBI CD4 UBE2T KLF10 MT-CO3 TUBA1B AIF1 NR4A1 TCF7 IGFBP7 APOBEC3G UHRF1 PCLAF TTN CCNB2 PTTG1 KRT81 PRDX3 TAMALIN FEN1 SERPINH1 PMAIP1 RGCC DYNLL1 KNL1 IRF8 CALM2 PFN1 H3C8 ATP5MC3 MACROH2A1 COTL1 ZBTB16 ALYREF VCAN SPP1 ATF3 MPC2 HMGB3 SUB1 CP ASCL2 COX8A HLA-DQA2 CDCA5 TUBA4A PRDX1 SMS AP2S1 RAD51AP1 PSMC3 FXYD1 CEP78 NUCLEOLIN ABI3 PCDH9 DNAJC9 NINJ1 FXYD7 ASPM HNRNPAB UCP2 DNPH1 ITGAX ANXA1 NUCKS1 HSPA6 IFI27 CDKN1A HSP90AA1 GADD45B ITM2C ALOX5AP IGFBP2 NCOR2 MCM4 DUSP1 RPL22L1 TSC22D3 ATP5MC1 HLA-DRB1 COX17 PLEK MELK LST1 LMNB1 KLRC2 FGR RBPJ FOS ECT2 TACC3 PTGDR BIRC3 ADGRG1 NCAPH ARHGAP18 YPEL1 ICA1 CCL5 RPLP1 CX3CR1 NNMT FAM111B ANLN ZNF683 FANK1 IER3 H3C4 DHFR IL1R1 GZMB RORA FXYD2 CCDC34 RRM2 IL17A HLA-DMB CKS2 ADRB2 COL1A2 SELL TNFSF10 KIF22 CXCL13 DNAJB4 PRSS23 RHOB STAT1 HNRNPD CCL3 KLRC3 CLSPN PRF1 DDX39A TPM1 CENPM MATK CCR5 FANCI C1orf21 YWHAQ E2F8 TNFAIP3 NCAPG2 NR4A3 JUNB GGH CCR7 TALDO1 NAMPT TMSB10 NCR1 PHACTR2 SHCBP1 BTG2 H4C3 CTSH CCNA2 SOCS3 TMIGD2 HPN ARHGAP11A MXD3 PHLDA1 IL4I1 C3 H3C2 EBP CDKN2A HPRT1 NPM1 NUDT1 GAPDH HIRIP3 CLDND1 HSPA5 CDK2AP2 SPC24 DLGAP5 CKAP2 NPDC1 AQP3 ERN1 KLF6 S100A10 FDPS VRK1 B3GNT7 CDCA7 BIRC5 RGS1 SNRPG CD247 SESN3 DUSP2 H2BC15 NFKBIZ GADD45A CLEC11A NCAPG CD81 DIAPH3 LGALS1 HLA-DQA1 SMC4 NME1 TK1 CD38 MAP3K8 NPIPB5 RGS16 CDKN3 SPRY1 ARPC5 ATAD5 CD52 C1QBP PPP1R15A KIR2DL3 HLA-DRA HAVCR2 IFI16 SNRPE TNFRSF4 XCL1 GSN RFC2 FABP5 SNRPB IL23R MAD2L1 HLA-DMA F5 SAE1 CD79B KRT86 FKBP5 SOD2 H2AC14 MAGEH1 ICOS IKZF2 HSPA1B METRNL RACGAP1 C1orf56 RASSF4 CXCL14 H1-5 CXCR6 NKG7 CXXC5 CEP55 CDCA4 LDLRAD4 GZMH HSPH1 MT-CO1 BRCA1 FOSB MT-ND4 H2AX TNFSF11 RFC3 H1-2 BLVRA CD24 KLRB1 CD70 SLAMF1 CHAF1A TOX H3C7 CDCA3 SMAD7 HSPE1 S100A11 MAF SH2D1A IFI44L CD59 CD63 KNSTRN CALR CCDC88A CCL4 CXCL2 PARK7 CBX5 RAD21 ANKRD28 IFI30 DNMT1 C21orf58 PSME2 CLIC3 SMC2 RAD51 CAT KLRC4 TYMS BATF LAG3 TSHZ2 MAL CD83 SLBP COX5A DDIT4 CENPE ASF1B FTL CDCA8 CCL4L2 PSAP CENPA CFL1 YBX1 PON2 TSPYL2 PKMYT1 MAPK1 TOX2 SMC3 RPS2 KIT PPIA HMGN2 CEBPD CKAP2L TROAP BCL2A1 MT-CO2 CDK4 CSF2 DYNC2I2 USP1 CREM RELB ISG15 SIVA1 MARCKSL1 TXN VDAC1 TNFRSF9 CDC20 SOX4 MYBL2 ZEB2 ANXA5 H2AC6 IL2RA IRF9 GSTA1 PRC1 E2F1 CCR6 IL32 CENPH KRT18 ALDOC PKM CKS1B CDCA2 WARS1 ORC6 MCM7 LTC4S HSP90AB1 CXCL8 H2AC20 TMPO CTBP2 KIFC1 DACH1 IL10 CORO1A TUBA1C TOP2A BUB1B CD74 RBBP8 RPS26 CKAP5 LYN BHLHE40 FAM3C HMGB1 PTGDS GNG4 ESCO2 BEX3 CORO1B MIS18BP1 TNFSF13B CST7 PLAC8 TUBA1A UBE2S MT1E PDCD1 IL18RAP FGB SOD1 HOXA5 KRT8 PTMA SAT1 HJURP MT1F SAC3D1 DEK CEBPB CD55 CCT2 EMP1 SMIM43 IL21 GMNN GBP2 HLA-DPB1 KIF23 CD8A NASP IFIT2 NFKBID IFIT3 RPS27L GSTP1 FCRL6 ELL2 KIF14
